Paper: PMC13725573
Gene lists read by software from the paper's tables and supplementary files (Rummagene). Names were converted to human gene symbols, whatever the organism studied; row order is not kept.

Column: ANIE-65-e6506301-s001.pdf-1-Unnamed_1
Genes (9): FAU HTR1E RPS23 RPS24 RPS25 RPS26 RPS27 RPS28 RPS29
